Paper: PMC10123898
Source: Rummagene, which extracts columns of genes from supplementary tables. Genes are given as human symbols even where the study used another organism, and not in the table's order.

Column: sj-xlsx-3-dhj-10.1177_20552076231169846.xlsx-Sheet1-Unnamed_1
Caption: sj-xlsx-3-dhj-10.1177_20552076231169846 - Supplemental material for An integrated targeted metabolomics and network pharmacology approach to exploring the mechanism of ellagic acid against sleep deprivation-induced memory impairment and anxiety  Click here for additional data file
Genes (23): CDK6, CA1, CRYZ, CSNK2A1, CSNK2B, CA2, CBR1, CEBPB, CA9, CA12, CA5B, CA3, CA6, AHR, CA14, CA5A, ATP5F1A, CA7, CA4, ACTB, COMT, ATP5F1B, ATP5F1C

Column: sj-xlsx-3-dhj-10.1177_20552076231169846.xlsx-Sheet1-Unnamed_3
Genes (22): PRKCB, HSP90AA1, SHBG, SF3B3, RUVBL2, PRKACA, SQLE, ESR1, NR1I2, NQO1, ESR2, CYP1B1, HIBCH, PIM1, HCK, HSPA2, STK17B, EIF3F, PRKCA, PIK3CG, JAK1, NQO2

Column: sj-xlsx-3-dhj-10.1177_20552076231169846.xlsx-Sheet1-Unnamed_5
Genes (21): PGR, VEGFA, RELA, AR, VKORC1, CDK2, GSTA1, IGF2, MMP2, SYK, CDKN1A, UBA1, GSTA2, PRKCD, UGT3A1, MMP9, GSTP1, GSTM2, GSTM1, CXCL8, NFKBIA

Column: sj-xlsx-4-dhj-10.1177_20552076231169846.xlsx-Sheet1-Unnamed_1
Caption: sj-xlsx-4-dhj-10.1177_20552076231169846 - Supplemental material for An integrated targeted metabolomics and network pharmacology approach to exploring the mechanism of ellagic acid against sleep deprivation-induced memory impairment and anxiety  Click here for additional data file
Genes (2419): KLF7, SLC22A1, HPCAL1, FUT4, CALD1, CCN3, UBR4, COMT, MAPK3, DNM3, CALY, TOB2, EDNRB, TMCC2, EFHD1, RAPGEF4, GPRC5B, SLC24A2, CLIC1, ENTPD4, EEF1G, HNRNPDL, SND1, JAKMIP2, KRT10, AVPR1A, STBD1, NR4A3, ADGRL3, SIRT1, KLHL5, GABRB1, RUNX1, LPL, PPID, ETFB, PLEKHA5, UBE2I, ARHGEF1, PHLDA3, TEX261, PPARG, ADRB3, NPIPB3, INO80C, KRT1, NDNF, CTNNAL1, CRH, SLC25A23, MAGED1, NTS, MAP2K4, GNB1, SLC22A14, TCF4, AKAP9, JAG2, SON, SPAG4, TNFRSF25, HSPA8, CHTF8, IGF1, CALB1, RPS6KA3, IFT81, COL2A1, KRT18, BAG1, MYOG, CSNK2A2, ADA, NR2F2, NECAB2, GH1, KIFC1, HNRNPH3, ABCC1, COBL, MGLL, CPPED1, ABHD17A, SMTN, CORT, NAIP, FBLN2, CITED4, CAPZB, CRHR1, RELN, KCNE1, ATP1A3, APEX1, RGS2, SMAD2, SLC17A7, CIAO1, MTCH1, PCP4, CBX5, SLC14A1, TAGLN, EPHA5, UBA1, MYC, ADORA2B, CDK1, ADAM19, ACTB, IL33R, MT-CO1, YARS2, CFLAR, CBLN1, CAD, BCAS1, POTEI, SFRP1, BACH2, TAF1D, ATP5F1A, SEMA5B, SEMA6B, CUL4B, EEF2, YBX3, TMEM184B, GRIK5, TNFRSF10A, EGR2, HSPB2, TPRA1, EFNB2, GRM7, ZFPM2, ARPC1A, PRNP, FEV, BTK, SRXN1, HRH2, SCG2, CYP1A1, AVP, ANO3, PFKM, RYR2, INHBA, EGR4, CLYBL, RECK, FREM2, XKR5, FBXL3, SART1, GRIP1, RGS6, NARF, NR4A2, RPL4, ACVR1C, CYP26B1, GAPDH, RPS28, PEX2, CSF2RA, CLIP1, RYR3, DNPH1, PAK2, CLK4, PRL, IGF1R, IL2, OBSL1, RUNX1T1, PTEN, KLF5, CRY1, HTR3A, SLC22A25, STX4, NDUFS2, LARGE1, ABCA4, ERBIN, EIF4EBP1, CXCL8, SLC16A6, PHB1, DCAF8, ZBTB22, CHRNA5, GSR, GRM3, SEMA4B, SLC29A4, ARHGAP5, PYCARD, NCALD, ANGPT2, DCAF11, G6PD, EEF1A2, PRKCE, ITGB1, CA2, NRF1, FAM107A, XRCC6, HTR5A, KCNK4, SLC7A11, CREBBP, KCNH1, WNT9B, AKR1D1, CACNA1D, TK1, IL12A, ABCD4, ADRA1D, ASAH1, POMGNT1, APOC2, ACE, MAP1LC3B, MAB21L2, NSF, CASP2, PCDHGA1, PIM3, RPL6, SNTG2, GNG11, TMEM229B, ALDH7A1, SYNPO2L, TM9SF1, CYP21A2, PC, STX1B, APOB, SC5D, UQCRH, MC2R, DRD4, PLP1, NCBP1, NDUFB5, CDNF, EIF3A, NOL12, ELANE, A2M, KCNH2, LTBR, HHIPL2, FRMD5, PFDN1, SHISAL2B, EZR, UGT1A1, ABCC2, ST6GALNAC4, CYP2C8, FNDC1, PTPRB, VGF, SIPA1L1, JUND, LDHA, FAIM2, IL1A, DPF2, GRPR, PPP2R2C, ATXN1, APOL2, ATG4B, SNCB, ABCA5, CALM2, INHBE, GCC1, CYBB, YWHAG, FGF10, NFE2L3, BNIP3L, DUSP8, SEMA4C, PLXNB2, HNRNPL, CIDEB, TRIM72, NPRL3, ARHGAP1, ABL1, TACC1, DDHD1, YWHAQ, GIMAP5, CDK5, KLHDC7A, SYT4, TACR1, NEUROG2, HDAC7, TAGLN3, KCND3, ELL, ATF1, IRF9, FAM153A, ADCY8, KCNA2, SPG7, NCF4, CYP27A1, ANXA11, ZNF394, DRD2, PNPLA8, ASAP1, MKI67, ATP5PD, OPRK1, PKD2L2, WNT4, IL33, TXNDC15, FAM20C, ADRA2A, GRK5, ZFHX2, GJA1, RSPH1, DIPK1B, STIP1, ATP10A, CCL2, HNRNPA1, TMED9, DEPP1, POR, ABCC5, CLTB, GUCY1A1, C1QBP, PRKCSH, FBXO46, PSME4, ZNF276, PRPF19, PAQR4, GRINA, ULBP3, TYMS, HMOX2, CCZ1, SLC35A3, TFAM, IL5, FDFT1, RORB, PLA2G6, TMEM125, SLC8B1, ISLR2, CKB, ENDOD1, LCN2, C1R, CALR, FASTKD4, TBC1D8B, PRDX6, PRMT6, CHURC1, TLN1, VCAN, DLX5, TKT, SPRY4, COX7A2L, XBP1, HNRNPF, TRIM3, PLCD1, ITPKB, CAT, NME7, PPP2R3C, DCT, TIPRL, HSP90AB1, PLPP2, CNKSR2, TAC1, TXNRD1, SORCS3, MYO19, CD180, PDHX, CCDC136, S100A6, CUEDC1, YIF1A, ING2, NAV1, KLHDC3, RALGPS2, SUPT5H, TLCD1, RGS9, FCRL3, PPP5C, S1PR2, ELK1, RDH10, REM2, BNIP2, HSD17B6, IFNG, TNFRSF1B, COBLL1, PPP3R2, SPRED1, ATF6, LDLR, MEF2C, ITGA2, SLC17A5, HADH, PIGA, HPRT1, STAT5B, TMEM63A, SRF, ECHS1, IGSF8, ACSL3, SLK, THRA, GPM6A, SLC2A3, HSP90B1, MARCKSL1, COX5A, AIF1L, IKBKB, PITPNA, TNFSF4, LOX, BTG2, CLDN2, ITGB1BP1, C2CD5, RASL11A, FMO1, AP5M1, TRPC3, BMAL1, BACH1, BEX4, DRD5, SOX30, TRAF2, TTLL11, MYH6, GRIA4, KIDINS220, GPX1, BST1, CRISPLD1, OSBPL1A, COL1A1, CAB39L, APOA2, CCK, COX7C, RPL17, SLC25A37, VAT1, ERP44, GJA5, RPL9, PPP3CA, HMOX1, HOMER3, STX12, KCNJ1, LDHB, VPS4A, GAST, MYOD1, ATP6V1D, SERPINI1, APOO, DUSP1, HNRNPH1, HSPB6, PDIA6, NALF1, IL4, MCTP1, MAPK15, MR1, XRCC5, CD36, FOXG1, FLNB, RB1, RAD1, ADCY5, BCAP31, CKM, ADRA1A, UGT2B7, MARCHF7, CORO7, SLC16A3, PER3, EFNA5, SLITRK1, BDNF, RAF1, NR1I3, AQP1, LZTS3, ABCB1, PKD1, GCNT2, ICE2, GPX4, RAB31, PPP1CA, ARHGAP30, LITAF, NCOA3, SOX9, RBM14, AGTR2, MAPK8, NFYB, PRKDC, CREM, CTNND2, DSG3, NKX2-2, KCTD14, ANKRD54, PER1, RELL2, ADRA1B, DNAJB9, MUTYH, CETN3, ENHO, SLC47A2, LRRC7, SEMA4A, OPHN1, TARS1, MYOM1, IDH3A, PLEC, DDR2, KCNA6, PCSK9, SLC4A10, CACNA1G, TNF, SERPINH1, GJB5, GNAS, CCSER1, ETV3, WT1, HNRNPC, ATP5PB, PEX16, MAP1B, AMN1, PDIA4, SYT1, HAND1, PIDD1, TCF19, PIM1, PRELID1, HDAC10, SYT7, PKP2, ACKR2, RAB11B, LPAR4, DES, MUSK, NQO1, PTPRA, FAHD2A, CARM1, SLC1A4, RRM2, ARHGAP44, PGM1, BAZ1B, CCN2, CCDC127, AMIGO1, GNB2, ADRB2, RPS6KB1, ACAT2, KRT15, PDZK1, FASTKD3, P2RX7, EPYC, FOS, GJD2, NACC2, BSCL2, AK3, SULT1A1, GAP43, HDC, PKM, MYL2, CCNL2, BUB1, UCHL3, ASNS, UXS1, WHRN, CAMK2A, RALGAPB, SYT3, EGFR, DVL1, KPNA2, SEMA4D, COCH, CYP2E1, PPP1R7, EMC6, TP53, APOC1, TSPYL1, BAZ2B, STMN1, APOA1, HMGCS1, NRN1, NEFM, BID, COL3A1, MT-ND4, PLEKHA8, MTHFD2L, ENO1, USO1, BRD4, ID3, TUBAL3, PPBP, NPAS2, ABCC9, EPRS1, DHRS7B, SCD, USP7, AGTR1, GANAB, SORL1, PIP5K1C, CD276, THY1, RASGRF1, MAFF, EBPL, NEFL, KRT36, VCP, MRPS5, NDUFAB1, PDCD6, APOLD1, CHRNB2, CXCL10, CASP8, GALK1, KRT5, TLR4, AIFM2, R3HDM2, SERPINA1, ADARB1, CDH16, TBC1D24, ENPP3, CD47, RAD50, SNX3, GAL, CXCL12, CASP9, EGR3, MARS2, GRK6, SCARB1, RAB15, TNFSF11, PA2G4, TUT4, PTPN3, SLC25A46, SIVA1, FAU, ACIN1, TMED5, SCN10A, JUN, MMP14, SNAP91, ABCC3, SLC22A3, AMH, NPPB, PABPC1, CYP51A1, CAMK1G, PPARGC1A, PCDHA2, BCL2L1, ENPP5, SOD1, BHMT, MTFP1, BIK, SMURF1, CYP2C9, PRM1, RPS20, SREBF2, ADCY9, RND3, ATP6V0C, SULF1, EEF1A1, FOXO1, ADIPOR2, SUCLG2, EPHB6, LAMB1, CAP2, HSD11B1, PRKG1, CYCS, OXCT1, ENTPD2, HSPA9, IGF2, ADAT2, PLEK, ATP5MF, EPHB4, DPP4, RPS26, CHRM5, SLC6A3, MEF2A, ADGRE1, AFF4, ABHD14A, MOBP, FRAS1, KRT84, LEP, EPHB3, CXCR1, HSPA1A, RPS6KA1, OAT, LDHD, FIS1, LRRFIP1, PENK, PGR, DNAJC2, H2AX, JAK2, ATF7, ADRA2C, GNAO1, CRYAB, CCDC124, RAP1A, CTDNEP1, TNFRSF1A, JUP, AP2M1, ACSS1, CRIP2, LRRC27, CSNK2A1, SBSN, GAD2, CEBPD, ACTA2, EFNA3, KCNT1, BNIP3, HINT1, PDP1, GID8, RELA, ACTL6B, KLHL12, TMPO, GYG1, DLK2, SCYL1, MBP, APLNR, HTR1D, CNR2, HCLS1, GDAP1L1, TGFB1, SFPQ, DHCR7, MAVS, PRR18, SLC6A6, HMGCR, RAB3A, SNAI3, CD93, MARCKS, GCG, CCR5, EHMT1, CYP17A1, STARD4, CRTC2, CDC25C, NES, COX6A1, JPT1, UTP18, UNC13C, EGR1, TMEM163, TUBB3, ME3, PRTN3, GSTO1, MYF5, CCNC, PEX5L, COQ8A, VTN, ZNF148, PEX11B, GPM6B, CARNMT1, GPR157, FAM184B, PPP2R2B, ADAMTS19, PMEPA1, FCGR2B, RPA2, TTR, STAT3, SRSF3, EPHX1, NEO1, SERPING1, MS4A14, HMGA2, VCAM1, SYBU, FAM78B, IDI1, GOT2, AOC1, HPCA, MCL1, CTNNBIP1, LRPPRC, GPHN, PTOV1, DYNC1LI2, ATRX, GCLC, TAX1BP3, BECN1, CLOCK, MANEA, PLAT, RPS16, PPP1R3C, H4C9, RAPGEF6, SPTBN2, VAPB, PRODH2, ARL6IP5, RBMX, EFNA1, RPL29, ILF3, TAS2R7, GRIK1, ARCN1, DDX50, HDAC2, PDE5A, LIMS2, TAAR1, LDB2, KHDRBS1, ACLY, GP2, RHOT2, PPP2R1A, TGFBR1, KCNB1, SMPD3, SERBP1, SIRT3, DLAT, NPL, INSIG1, SUV39H1, WIPI1, ADGRA1, FAHD1, HPGDS, PBX2, ANG, NFKB1, TNK2, ITGB7, ATR, CWF19L2, BTBD9, MSMO1, GPC5, DNMT3B, HES5, MAEL, GRIK2, TMCC3, CCNB1, B3GALT4, TMEM200B, ATPAF1, DSCAML1, MRPL20, GRID2, C1QL3, VAMP7, ATP2A2, HMGCS2, PYGM, IL16, TCP1, NPPC, PQBP1, CSK, RPH3A, RPS11, SLC16A10, CD81, PRKCD, TGFBR2, ANKRD37, CYP11B1, SLC17A6, QARS1, CALCA, CARTPT, LAMP2, GSN, CMTM5, DHH, CAV1, CREBRF, GNB4, SPTAN1, NOS2, CHRNA7, SLC16A1, NAPA, RND2, MLLT3, ZNF37A, PDHB, HSP90AA1, ANKS1B, IDH2, SNRNP200, IDH3B, MRPL19, RBL2, CARHSP1, UBIAD1, TMEM14C, COQ6, POTEE, HCRT, SYT13, BAMBI, SP1, SRSF1, NR1I4, CSPG5, MAPK10, RPS6, STX5, PPP1R9B, SERPINE1, GRM5, CYP2A6, MANBA, ANXA7, WBP4, NR3C2, CX3CL1, AQP4, SLC39A10, RAD51AP1, NAA15, SERPINA6, CYP26A1, PLS1, PDE11A, SSTR2, SLC6A18, ITGB5, SLC12A1, PHLDB1, PEBP1, ERP29, RUNX2, SIRT2, MYBL1, METTL26, TFDP2, PLEKHG1, MRPL9, MAP6, EIF5, PDCD11, STX1A, NPHS2, TYK2, HOMER2, TNFRSF11B, TALDO1, IL12B, RAB14, NAMPT, SLC30A7, PDGFB, CYP19A1, KLF4, NISCH, DEAF1, TUBB4A, TSSK2, HSD3B1, RYR1, NUCKS1, F2, CCKBR, MVK, DDB2, NOA1, SMPX, TBC1D20, BMPR2, GAS2, DDX19B, DHCR24, CASTOR1, CCL3, SLC23A2, IFRD1, HS3ST2, KCNJ10, CAPN1, PER2, NPTXR, TXN2, SEMA3B, GRIK3, GPR83, TRMT6, ILK, BCL11B, GRIN3A, IL3, PCSK1N, TMEM171, CATSPER2, KIF3A, SYP, UBE2M, DDIT3, KCND1, HPN, GLI2, TENM3, RAI14, PTGDR, MME, CYP2C19, RPL19, CYP1A2, TFDP1, RHOG, TARBP2, PECR, ATP6V1B2, SEZ6L, NINL, PSMC3, GSTA2, SLC29A2, RPL10A, USP46, PTDSS2, FLYWCH1, TNFRSF19, ZBTB18, DDX41, HERC1, MIA, FASN, LEPR, HS6ST2, MAPK11, IL6R, EFTUD2, LMNB1, SNPH, DNAH3, KIRREL3, PCDH8, KCNJ8, GRIA2, EIF5A, UBE3A, MRAS, TNFAIP3, RPS10, CHN1, CTSD, KCNJ6, SLC6A4, CPE, ATP5F1E, WNT2, PTGS2, CASP4, ARF1, APP, SYT5, MAPT, STRIP2, PDK1, FNDC4, CDKN1A, CLCN7, RPS3A, SLC6A15, DOP1A, DUSP7, RAB3C, GRWD1, FAP, NPY, HECA, POLR2F, GPSM1, INA, MSRB3, PDK2, EFNB1, EIF3E, ALDH9A1, SELL, PPIAL4G, SPATS2L, SMAD5, NTF3, PPFIA3, ITGB6, MAOB, REL, COX6C, SPTBN1, TNFRSF14, NCF2, UBA52, ATRN, ZIC1, CHEK2, HIGD1A, SLC6A1, IL6, RING1, PAK1, FILIP1L, AADAC, NUP188, GSTP1, EYA2, MC4R, CES2, CSAD, MRPS18B, GJB2, AP1AR, FCSK, ARF4, RPIA, GDAP1, KALRN, ANXA4, GJC2, RABGEF1, TENM2, ATAD1, ARPP21, ZNF235, KL, CXCR2, NAPG, SEMA3C, RRM2B, PNPLA3, EPHA7, ENC1, CEACAM3, SEC23A, GOSR1, CNN2, ELMO1, AKR7A3, SLC2A10, IL4R, FOXP1, PSMA2, CDK2, PTK2B, PPP1R1B, MYL6B, CDH1, ENO2, PLPPR2, CTNNB1, SLC4A4, FGF12, MTUS1, MPEG1, QTRT1, MDH1, RRS1, SIKE1, CDC14B, SMARCA4, ACP5, SYN3, CD9, SEC13, DUSP6, SCT, ICAM1, NFIX, PURB, OLFM1, COL21A1, CPNE8, TNFRSF18, ARL6IP1, KCNJ11, GFM1, HAL, RTKN, HNRNPK, SLC1A1, NACC1, FMR1, AACS, CYGB, RAN, CYP8B1, MAP1LC3A, HTATSF1, PCDHGC3, PDE4DIP, SLA2, NRTN, GPX3, PJA2, ALPL, TFRC, PKNOX1, EYA1, CTRL, LGR5, HSPA4, EIF3B, UBC, GLT8D1, CSTB, SMAD1, MAP2K1, TUBB8, ACHE, ADCYAP1, PPP1R15A, ACO2, FOSL1, SH3GL1, ATP5MC3, HRAS, ATP13A2, FAS, WNK3, EPHA8, MEPCE, TPH2, RSPO3, HSF1, CNBD2, PTPN21, GOLT1B, CMTM6, EPHX2, PPARA, ERN1, COX7B, EIF5B, SRC, HPS1, SMAD3, FN1, FHL1, KATNB1, RABL3, LMX1B, CCDC174, HSD17B7, PAX8, GHITM, EPHB2, HP, NTRK2, BAALC, SATB2, TPM3, RPN1, VPS26B, GABRB2, ADORA1, ATM, GABBR2, GSK3B, EPHA4, AS3MT, PRKAR1A, GNAT1, SPP1, EDNRA, ART3, PERM1, FABP4, INSR, CHRNA3, NCAN, PVALB, RASA3, NRIP3, ALDH18A1, OCLN, ADCY7, KDM3A, RAC1, SNCA, PRDX5, GALNT16, CCDC93, HIVEP3, SERPINF1, PDCD7, PTN, KCNQ1, BTG1, PTDSS1, GRIN2D, SLC22A9, PRMT3, SERTAD1, SIN3A, DYNC1I1, AK1, MSH2, IGSF1, SGK1, PWP2, HTR1B, GRIA3, ARMCX6, PBX1, ECH1, CD4, CAMK4, DAB2IP, ORM2, MICB, PRPF18, COIL, GNRH1, FARSA, CRP, TRH, GFRA2, HMBS, UGCG, SULT1A3, PCARE, GNG2, SSC4D, PAFAH2, CXXC5, HOMER1, EHMT2, LSP1, IRS2, SLC32A1, CCT2, PPP1R12A, STEAP4, MET, LRRN1, ACTN2, GABRD, GRIN2C, EDN1, SYT9, IGFBP1, NPPA, SEMA3F, CDH22, IL13, NFKBIZ, KCNIP3, SLC1A2, GALE, REN, MACROH2A1, EPHA3, RPSA, SMOX, F11, CRYBA4, NTNG1, PLAGL1, MBL2, NONO, DBH, GRK2, ATE1, PSMC5, NR3C1, ADCY1, SAR1A, SST, SHARPIN, UGT1A3, CARD11, PNMA8B, TF, PPP3R1, PRRT1, NEB, NT5E, HCN2, SFT2D2, TEAD1, GNG3, TRIB1, NDUFA10, TUBA8, ATF2, DNAJC5, CCDC88A, RPL7A, SREBF1, MECP2, PFKL, OLIG3, EIF2S1, RPS9, CEBPB, PLCD4, DYNLL1, DCC, DAD1, A2ML1, FABP3, GPR3, HMGB2, EIF3C, HTR4, UGT1A8, H1-0, GFAP, UQCRC2, UBE2D2, PRICKLE2, BMP2, RPS14, NCS1, ALDH6A1, CYP2D6, TRIM28, SEMA5A, CHRM4, DDX6, CDC25B, PIPOX, SRARP, CCNA2, SUZ12, CCND3, AMIGO3, POU3F3, OTOF, CCNT1, PPP2CB, TMEM97, PSME3, RBM12, DBN1, AP2S1, SRSF2, ATP8B2, PBX3, SEMA4F, GLRA2, TNFRSF10B, MMP9, ARL4D, OXT, CAP1, NUCLEOLIN, MAP3K12, ST3GAL6, USP15, SULT2A1, SENP6, KMT2A, GIPC1, PCDH7, NTSR1, DYNC1H1, MAPK1, KCNAB1, EIF1, KCNJ4, NFU1, CDH5, ADORA2A, CHRNE, SLC23A1, GABRG2, VCL, NCAM1, SYN1, RAB3IP, RBM26, SMARCA2, ADRA2B, PATJ, MEIS1, HDAC6, CRHBP, MYH7, DCXR, CDK5R1, TUBA3D, FH, IGFBP2, PDCD5, FBXL19, CUX2, C2CD3, NUP88, BCL2, SLC4A3, USP9X, EFNB3, INS, SYT10, KCNN2, HCRTR2, CAND1, PHGDH, TP53INP2, GRIA1, GNAQ, TFAP4, MTPN, ACAT1, CIDEA, PLCB1, STIM1, CNR1, LEMD3, MAP2K2, CLK1, SYNE1, GINS3, ARHGAP29, CLDN11, NOS3, ARG2, RNH1, TJP2, TOMM20, MDH2, PINX1, SNCAIP, ATG7, PLPP1, PPFIBP1, PLCG1, H1-5, EIF4G2, HSPA1B, CIRBP, RHOA, ALDH2, SEMA6C, APOA4, EPPK1, TSPOAP1, HDAC5, SELENOS, PRDM2, ACAN, EPHB1, PPM1B, RCSD1, VPS41, CTSB, CALM1, SEPTIN7, AK5, IL10RB, ART5, EHBP1, ST13, CTH, AK2, CALU, RYBP, KLRK1, OBSCN, UGT1A7, UGT1A4, PARVA, CCNL1, NRP1, AGRP, FLRT3, CYP2J2, RAB12, CD44, GDNF, CRYBB2, NAT2, IL1RN, GNAI2, KCNK9, CHRM1, ENTPD3, JAK1, AGT, MAP1A, GJB1, ARC, RPL5, KRT8, SBNO1, OLA1, DNMT1, GNAI1, REG3G, ALCAM, PIANP, COL15A1, CEMIP2, CYP1B1, HTR2C, PRKCZ, MTRR, EIF2AK3, AIF1, IRX3, GIMAP1, LMO7, EZH2, NQO2, CD74, GNAL, HSPB1, STRBP, SMPD1, UNCX, GMFB, RPL10, TIMM10B, PSMD2, CISD2, LHB, BMP2K, AANAT, DHODH, STAT4, SRCIN1, FDX1, SLC6A7, GPR88, SDC4, SNAPC2, TOMM70, PAX3, BEGAIN, TRMT10C, PRMT5, AGAP2, RIPK1, FBRS, PTGR1, CCDC73, IL10, SNX27, GDF10, ADGRF1, OPRM1, ITGAV, LY6H, PF4, CLSTN1, CHRNA4, AP2B1, RPL32, SEMA3A, UGT1A6, SAG, UQCRC1, BASP1, APOM, AFP, GSK3A, ZDHHC8, ITGAM, IRAK1, PRMT1, CCNF, ZFPM1, PTGS1, GPT, CPLX1, BMP4, NFE2L1, FRS3, SDHA, FKBPL, NRP2, RWDD2B, FASLG, TESK1, EPHA2, HSPA5, MCM3, SGK3, RPL36A, GABRB3, CSRP2, KHSRP, TRPC4AP, LIN7C, C2CD4D, SLC20A2, GLP2R, DAZAP1, CFH, SAP18, HRH1, NFKBIA, KPNB1, FBXL12, RGS17, VEGFA, CWC25, PPP2CA, CXCR4, GABRA1, ASIC4, HTR1A, MTOR, DPYSL2, XDH, AMFR, RHEBL1, CNBP, JDP2, YWHAE, PLG, GNAZ, APPL1, CACNB3, ATF3, IL2RA, ETFA, GRIN1, THRSP, PHLPP2, SGCB, VASP, CDH17, PRKCG, JUNB, GRM2, NOS1, PSMA5, PDLIM2, ADGRL1, RPN2, APOE, PREPL, EHD1, MOGAT1, PNOC, CAV3, BOK, NPHS1, DSP, MLXIPL, PFN1, NRCAM, NREP, FBLIM1, PARP1, KRT33A, NGF, BHLHE40, RBBP4, SSB, HCRTR1, RBBP5, CDK18, AADAT, ATP1A1, DOCK10, HPD, HOXB7, MMP13, ITPR1, FBN1, MFF, ATG2B, APCS, BAD, APH1A, SLC12A8, MNAT1, IL18BP, TCF15, ACTR1A, CDH2, SLC18A2, FHL2, NFKB2, KCND2, SLC2A1, CYP7B1, AKR1A1, ANGPTL4, FZD6, SHH, CXCL9, MVD, GCKR, INHA, DNAJA1, ST8SIA3, ATP9B, COX20, LIPE, SYT11, GRIP2, MEGF10, DNM2, ITGB3, PDPK1, TFIP11, PHEX, IL4I1, SCFD1, ANGPT1, UGT1A9, GJC1, EMC9, AFMID, DRP2, TRHR, FYN, SLC10A1, PCSK1, POU3F1, OPRD1, SLC14A2, PPIB, TPSG1, AHCY, QPRT, SPACA9, NR0B2, CDX4, TOB1, CSDC2, GEM, GLRX, MYOF, ACTN1, ACSL5, UROS, OPRL1, YBX1, P2RY12, DPYSL3, ABTB3, ETF1, ADAMTS5, HACD1, APOC3, SUCLG1, NDUFV2, GLS2, CXCR3, DROSHA, UBB, KRIT1, WDR43, RECQL, SH3GL3, CRYBB1, SSTR1, ATF4, RPL36, RPS6KA5, ADCY2, EXOC2, GNG12, PSMC4, CEL, DNAH8, PLS3, MBD1, WNT5A, NRXN3, MYG1, BCAT1, MT1G, SERPINA3, EML2, ESYT2, BAX, FOSL2, ABAT, PGF, SLC16A8, E2F1, SELP, LYSMD2, PLA2R1, CEBPA, INSL5, MYO5A, GPR6, NETO2, RPL26, DNM1, ROCK2, CMBL, GUCY1B1, CAPN2, UGT1A5, TYRP1, IDO1, PITX2, NPY1R, SEPTIN2, TIAM2, GNG4, BHLHE22, XKR8, DNMT3A, FABP1, IER5, PRDX2, PIGC, SYNPO2, FGD5, CFD, FAIM, SMARCA5, TRPV1, CCL8, SSR4, GDF1, PROM2, UGT1A10, SATB1, PNP, MOS, EEF1D, PCSK2, ARHGAP9, ACAA1, SLC35B2, MAPK14, RETREG2, CASP7, ESS2, CYP3A4, STAT6, HMSD, PPIA, ARHGEF7, SLC26A4, FNDC5, NEXN, CASP1, EPHA1, LSAMP, NCF1, UBTF, VTI1A, HHIP, LONRF3, OCIAD2, MAP2, CPT1A, TNKS2, SERTAD4, CASP3, COX8A, ATXN3, SLC47A1, DRD3, HDAC1, DLG2, ARRB2, MSRB2, PECAM1, NINJ1, GRB2, HELLS, TDO2, PRMT2, LRP1, UCHL1, DUSP5, SLC5A3, MAT2A, BCHE, CSF1, MRPL17, MEF2D, CCT8, TENM4, EFNA2, FGF17, HSD11B2, HVCN1, BCL2L11, TBC1D14, HTR2A, C1S, SOWAHA, CYP4B1, RDX, PALS1, RAMP3, MYBPC3, TPP2, PRMT8, SLC17A8, ORM1, TACR3, CD34, GRIN3B, MRM3, MMP7, SYT2, CHEK1, ADCY6, CD38, FUT8, SQLE, SIGMAR1, MICA, PKNOX2, PITX3, COQ9, KIF3B, SLC44A1, ATIC, S100B, ATP1B3, F7, AMBRA1, NIT2, KY, PTK2, OPALIN, SEPTIN4, SEMA4G, SHOX2, SEPTIN8, ALMS1, TIRAP, TTC7B, SPHKAP, RPS18, IFT25, GRM1, SQSTM1, YWHAH, SHANK3, TNNI3, HIF1A, BAK1, DDX39A, TOP3B, CISD1, CDK4, PPIAL4F, RPL27A, SDAD1, CRY2, NFE2L2, PRKAA2, PYY, EHD2, RGS4, ADRB1, CLEC4F, RNF32, PTGFRN, ALDOA, BGLAP, CDH11, ULBP2, RGS20, PDYN, EFNA4, MPC2, EBP, ECI2, AGO2, KDR, HMGB1, AZGP1, MGST1, CEP83, KMT2E, IL1B, MRM2, HMGA1, WDHD1, DBP, FOSB, DNMBP, MRC1, ZNF483, H1-6, MAOA, DIO2, RPS19, ATP1B2, CSN3, NR4A1, DRD1, IMPDH2, HPCAL4, AQP7, FADD, VDAC1, SEMA7A, NR5A1, CD79B, SLC39A11, SLC9A2, ACTBL2, GRIN2B, RBM42, DDX31, FGF8, CHFR, STARD7, CLU, DHX30, EIF4B, CYP11A1, PRPH, H1-4, ABCG2, TSC22D1, CES1, PRKAA1, ABHD1, DDAH2, GLRX3, C1QTNF4, CCNG1, GRM8, KRT2, CXCL1, RIMS2, GRB14, RAC2, BAG3, CYP11B2, NUPR1, ITM2B, EIF4E, PCNA, GABRA4, TCHH, EIF1AY, PLLP, ACSL4, LPAR1, PRKCB, TH, WARS1, VIP, HECW2, GPI, SLC66A2, THOP1, PDE10A, ACY3, CAMK2D, ATP1A2, ALB, SPARCL1, SOD2, PSMB7, STAR, CRTC1, DNAJC12, CTSK, CCR2, FGF6, TNFRSF11A, QRSL1, FKBP1B, TMEM69, RAB5C, TYW5, SLC5A1, SHANK2, HTR6, RSBN1L, SERPINF2, SEMA6A, DNM1L, MARK1, ACTG2, GPER1, SLC22A2, LIN7B, USP11, P3H3, ADCYAP1R1, CRTAC1, GPRASP1, TACR2, PRMT9, FOXM1, PAK6, CD59, RNF166, BBC3, CYBA, GAD1, RNF14, NDRG2, EFCAB3, VWF, SRP9, STK40, GDPD3, SYN2, MPO, SCN2B, PHTF1, NEFH, GRIN2A, CYP4F2, CREB1, OXTR, HSPE1, NPTX2, PPP6C, MXD1, SLC24A4, NME2, GALNT1, DLG4, VIM, CYC1, VKORC1L1, SLC6A2, MAL2, FGF2, ALDH1A1, NPAS4, GPC3, ECM1, SIM2, IBSP, GCLM, PGK2, CYP3A5, PLPP3, TNFSF10, FGA, POMC, PRKACA, HDLBP, TGFB2, STXBP1, GZMM, ATAD5, PLD2, TUBA4A, RO60, RPL13, CAMK2B, GLUD1, MARCHF11, NEDD4L, UGT2A1, ATP5F1B, KCNQ5, RTN4IP1, CDKN2C, CTSL, GABBR1, LSS, FUBP1, MTF2, OAF, NTN1, SEMA3E, FXYD7, C1QTNF1, PHKG2, AKT1, DISC1, AKR1B1, FOXC2, MAP2K7, NDUFS4, DICER1, ENAH, PRKCA, AQP3, CCNK, CST3, CCL5, PDIA3, MLX, ANXA6, PLA2G12A, FGFR1, S100A10, DTX4, OXSR1, AIFM1, MAPK8IP3, CDC25A, ZBTB16, NF1, ABCB4, MYH9, HSPH1, ARPP19, ZHX3, CCND1, ECI1, HSPD1
